Paper: PMC5564545
Gene lists read by software from the paper's tables and supplementary files (Rummagene). Names were converted to human gene symbols, whatever the organism studied; row order is not kept.

Column: oncotarget-08-47076.nxml--SYMBOL
Caption: looking for genes differentially expressed between infected WT and Dmbt1−/− mice. Several genes, including Il**3**  Differential gene expression between WT and Dmbt1−/− mice in response to H. pylori infectionPNLIPRP2H2-EB1CD52C3H2-AB1ZC3H12AMCPT1H2-DMACDKN1CCD74RPP25H2-AASLC2A62010001M09RIKSPRR2FH2-DMB1NFKBIZCXCL9IIGP2CASP1SMPDL3BH2-K1TYKIDUOXA2VIL1LY6DCD177INDOPSMB9IFIT3SLPIFOSOTTMUSG00000016644MUC13CLCA3REG1IL33
Genes (16): RARA, LCN2, PTPRH, SOD1, E2F3, DDB2, GADD45A, FGFR3, COL1A1, CDK9, LIF, TSC2, TNFRSF1A, BAG1, FGFR1, DMBT1

Column: oncotarget-08-47076.nxml--TargetID
Genes (25): CPT1B, CD52, C3, CASP1, SMPDL3B, IL33, VIL1, CD74, PNLIPRP2, SPRR2F, CDKN1C, CXCL9, IFIT3, FOS, MUC13, IDO1, DUOXA2, CD177, ZC3H12A, LY6D, PSMB9, SLPI, RPP25, SLC2A6, NFKBIZ
